Paper: PMC6395593
Gene lists read by software from the paper's tables and supplementary files (Rummagene). Names were converted to human gene symbols, whatever the organism studied; row order is not kept.

Column: 41598_2019_39499_MOESM1_ESM.docx-3-APOH
Caption: 68–76 hours (range 52–62 to 70–80 hours) post ICH-onset (for details see Supplementary Table **S1**)  Supplementary information
Genes (31): PHC1, BRWD1, AGT, DCD, SERPINA1, APOA2, HPR, ZFAND4, DSP, KNG1, DLL1, PCDHA13, HP, ANKHD1, HBB, FAT4, RBP4, KLHL5, TRPM3, C3, CRISP3, CASP12, AMBP, TTR, SON, MUC5B, FETUB, KIF12, PEBP1, MPZ, ITGB3
